Gene lists read by software from the paper's tables and supplementary files (Rummagene). Names were converted to human gene symbols, whatever the organism studied; row order is not kept.

Genes (8): ADAMTS4, ADAMTS5, GAPDH, MMP13, MMP3, MMP9, TIMP1, TIMP3
Column: ar2099.nxml--Target_template
Caption: using an RNA PCR kit (PerkinElmer LAS (UK) Ltd, Beaconsfield, Bucks, UK) as described [3**1**]  Oligonucleotide primers used for reverse transcription-polymerase chain reactionGAPDHADAMTS4ADAMTS5MMP-1MMP-3MMP-9MMP-13TIMP-1TIMP-2TIMP-3Link protein

Paper: PMC1794533
